Paper: PMC4401510
Source: Rummagene, which extracts columns of genes from supplementary tables. Genes are given as human symbols even where the study used another organism, and not in the table's order.

Column: pone.0121732.s013.xlsx-sheet1-Unnamed_6
Caption: analyses. XP-EHH values, p-values and associated genes of outlier loci (regions) are shown in **S5 Table**  Outlier regions detected by XP-EHH test between Yucatan miniature pig and each of large swine breeed (Duroc, Landrace and Yorkshire).(XLSX)  Click here for additional data file
Genes (100): APP, ETV6, ZNF518B, CNIH3, PRSS58, RAB38, IZUMO1R, PATL1, TAFA4, TEKT3, KERA, SLC4A4, DYNC1LI1, NCOR1, MPP7, ROR1, RETNLB, USP25, SFRP2, DYNC1I2, PHACTR1, CRHR1, SH3BP2, TTLL9, EEA1, SCN11A, NUDT12, STAT4, SLC25A12, RERG, MAP3K7CL, OCA2, PAK5, NANOG, CMTM6, STT3B, SEMA5A, SERGEF, ENOX1, LRRC32, HMX1, ANO10, C11orf58, CMTM7, GABARAPL1, GOLGA4, HGSNAT, NUCB2, USP43, CD38, NXPH2, PPP2R5C, SCN10A, STIM1, SPATA31G1, OR56B1, GPATCH2, TLK2, FOXA2, COPS3, SLC22A23, NOP14, STUM, KTN1, ALDH3A2, SULT1B1, PDIA5, UPK3A, ZNF287, IL26, PLEKHA7, NOX4, TBC1D30, AKAP11, METTL8, TTC32, KALRN, PDCD6IP, TOX3, TTC9, EMSY, SPATA17, PITPNC1, NSUN3, MARCHF10, ENPEP, ID4, TACC2, CCNG2, MPHOSPH6, GRM5, MIXL1, OSBPL10, SLC22A2, TLR4, PIEZO1, TMPRSS11D, ITLN2, EFCAB3, TMEM65

Column: pone.0121732.s013.xlsx-sheet1-Unnamed_9
Genes (76): SLC35B1, SVEP1, CTNND2, SCO1, PFKFB4, INTS10, SEZ6L, EFCAB6, KAT6A, KPLCE, CTNNB1, SULT4A1, CDC14B, DLGAP2, TG, SMCP, CMIP, DBF4B, ZNF518B, GNAS, GRM5, IVL, GABARAPL1, DRD5, PARD6G, SIGLEC1, TRPV5, TRAK1, DCLK3, GRM7, RSPO4, SH3BP2, SYNPO2, SGSM1, NAV3, TBC1D30, CSGALNACT1, GALNT10, ETV6, UPK3A, ALDH3A2, TTLL9, TRPV6, SEMA5A, QTMAN, ASAH1, ANK1, HGSNAT, KIZ, PTPN3, GRM8, CD83, GOLGA4, NELFCD, RCOR1, GYS2, RNF180, SUGT1, BRINP3, PCDH10, OR5B2, NALF1, TGFB2, CMTM6, G0S2, NAA40, RERG, IKBKB, PUM2, FOXN4, SPATA17, CC2D2A, ITLN2, SYT14, FSHR, PGLYRP3

Column: pone.0121732.s013.xlsx-sheet1-Unnamed_12
Genes (103): NKAIN2, STAT4, PPP2R5C, KIZ, SYT9, STK32B, GRIN3A, HMGB1, CSGALNACT1, CADM2, ENOX1, MARCHF10, FRZB, GALNT10, SYNPO2, DNAAF9, PMFBP1, GABARAPL1, GRM8, ALDH3A2, CTXN3, TNFRSF21, GRM5, CINP, MRC2, HMGA2, OSBPL10, PGLYRP3, RIOK1, MACROD1, SHROOM3, FAR2, USP25, SIGLEC1, DRD5, LUM, ETV6, MRAP2, ADGRB3, STAC, CMTM6, DLK1, ZNF518B, SH3BP2, GPATCH2, TGFB2, ADAM10, PRKN, ZNF696, QTMAN, RETNLB, TBC1D30, RHPN2, ATE1, SEPTIN11, PHF12, ESR1, SYNDIG1, GRK4, NOP14, STT3B, MORC1, SENP7, CTNND2, ATP8A1, KAT6A, AKAP11, WDR20, TRPV6, NAAA, F13A1, SLC13A1, EFCAB6, MINK1, LTN1, CC2D2A, ANK1, SPATA17, APP, IKBKB, NINL, CXCL13, TRPV5, HGSNAT, TBC1D32, FAM216B, PTPRR, SCN11A, PDGFRB, SLC22A2, FXYD2, CCKBR, OR52K1, MBOAT1, PRDM6, PTPN3, OLFML2B, KIF27, TBC1D14, ITLN2, DNHD1, INTS10, MARCHF3
